Paper: PMC12690637
Gene lists read by software from the paper's tables and supplementary files (Rummagene). Names were converted to human gene symbols, whatever the organism studied; row order is not kept.

Column: ol-31-02-15409.nxml-Table_I-Gene
Genes (6): IFI44L, IFI6, KRT13, MUC16, RPS26, STC1
